Paper: PMC13522219
Source: Rummagene, which extracts columns of genes from supplementary tables. Genes are given as human symbols even where the study used another organism, and not in the table's order.

Column: DataSheet1.docx-5-Batch_No
Genes (14): PSMD1, RPS13, RPS15, RPS16, RPS17, RPS18, RPS19, RPS20, RPS21, RPS23, RPS24, RPS25, RPS26, RPS5

Column: DataSheet1.docx-6-Batch_No_1
Genes (13): FAU, HTR1E, RPS18, RPS19, RPS20, RPS21, RPS23, RPS24, RPS25, RPS26, RPS27, RPS28, RPS29
